Paper: PMC4861716
Gene lists read by software from the paper's tables and supplementary files (Rummagene). Names were converted to human gene symbols, whatever the organism studied; row order is not kept.

Column: fcell-04-00043.nxml--Gene_symbol
Caption: motifs that could act, after phosphorylation, as scaffolds for anchor of multiple SRC homology (SH)**2**  Selected TRAPs expressed in mast cells and their functionLATLAT2PAG1LAX1GAPT
Genes (5): LAT2 PAG1 LAX1 LAT GAPT
